Gene lists read by software from the paper's tables and supplementary files (Rummagene). Names were converted to human gene symbols, whatever the organism studied; row order is not kept.

Genes (49): RAB10, RAB12, RAB13, RAB15, RAB17, RAB18, RAB19, RAB1A, RAB1B, RAB26, RAB27A, RAB27B, RAB29, RAB2A, RAB2B, RAB30, RAB31, RAB33A, RAB33B, RAB35, RAB37, RAB39A, RAB39B, RAB3A, RAB3B, RAB3C, RAB3D, RAB40A, RAB40AL, RAB40B, RAB40C, RAB41, RAB43, RAB44, RAB4A, RAB4B, RAB5A, RAB5B, RAB5C, RAB6A, RAB6B, RAB6C, RAB7A, RAB7B, RAB8A, RAB8B, RAB9A, RAB9B, RASEF
Column: elife-31012-supp1.xlsx-Sheet1-Unnamed_0
Caption: MS analysis, we selected the most appropriate protease among trypsin, chymotrypsin, Asp-N and Glu-C (**Supplementary file 1**)  Summary of used proteases and identified peptides for the proteomic analysis of 52 Rab GTPases.Proteomics raw data have been deposited to the ProteomeXchange Consortium (Vizcaíno et al., 2014) via the PRIDE partner repository with the data set identifier PXD007214

Paper: PMC5695910
